Paper: PMC11782495
Source: Rummagene, which extracts columns of genes from supplementary tables. Genes are given as human symbols even where the study used another organism, and not in the table's order.

Column: 41467_2025_56484_MOESM11_ESM.xlsx-Fig_3-Unnamed_35
Genes (30): KLRC1, CLEC18A, TDRD1, GRM2, SLC28A3, NLRC5, SCIN, TMEM86B, APOC1, AQP1, ARHGEF39, ABCA13, PLA2G4A, WDR72, PCDHB3, SNCG, PIRT, ITGAX, CRHR2, ZDHHC23, PRDM12, TNFRSF14, ARSI, HCLS1, GBP3, MPZ, DYDC2, CRB2, DNAJB13, NCR1
